Gene lists read by software from the paper's tables and supplementary files (Rummagene). Names were converted to human gene symbols, whatever the organism studied; row order is not kept.

Genes (21): ZSCAN12 MARCHF11 IRF4 DOCK2 DMRTA2 TBXT CD38 CCDC181 GRM6 TLX2 VWC2 LDLRAD2 TBR1 CNR1 RYR2 FBLL1 TLX3 MDFI DNM3 RNF220 BARHL2
Column: 13072_2015_7_MOESM5_ESM.docx-0-RefGene_Name

Genes (24): NPY VAX1 ZNF132 PAX6 MOS SKOR1 GALR1 DRD4 TMEM145 ZNF671 LHX1 MSC PRKCB VWC2 POU4F1 TMEM132C PAX9 SEPTIN9 ANK1 PTGDR VIPR2 CDH13 PRDM14 TOX2
Column: 13072_2015_7_MOESM5_ESM.docx-1-NPTX2

Paper: PMC4424513
